Paper: PMC7720389
Gene lists read by software from the paper's tables and supplementary files (Rummagene). Names were converted to human gene symbols, whatever the organism studied; row order is not kept.

Column: 40246_2020_294_MOESM1_ESM.xlsx-Sheet1-Unnamed_4
Caption: Lastly, 5 cases were reported as likely pathogenic shown in supplementary Table **1**  Additional file 1: Supplementary table 1. Clinical description and genetic diagnosis of 5 patients identified with epilepsy
Genes (5): SYNGAP1, HEXB, ASNS, NR2F1, AP4M1

Column: 40246_2020_Article_294.nxml--Disease_gene
Caption: pathogenic, and the other 5 cases were diagnosed as likely pathogenic. 15 variants spanning 1**4**  Clinical description and genetic diagnosis of 9 patients identified with epilepsyPAFAH1B1LGI1SCN1AATP1A3TSC2PCDH19STXBP1FGF12GABRB3
Genes (9): TSC2, GABRB3, ATP1A3, FGF12, SCN1A, LGI1, STXBP1, PAFAH1B1, PCDH19
